Gene lists read by software from the paper's tables and supplementary files (Rummagene). Names were converted to human gene symbols, whatever the organism studied; row order is not kept.

Genes (96): AFF2, AKR1B15, ANKRD36, BLK, CACNA2D1, CAPZB, CD99, CDHR3, CDX4, CEP192, CHD8, CHRM3, CIB4, COL24A1, COL27A1, CRB2, CSMD2, DIPK2B, DLG2, DMD, DPP6, EBF3, EPHA3, FAM124B, FAM167A, FGF13, FSTL5, GIN1, GNAQ, GTF2H3, IL1RAPL1, INTS6, IQCM, JAZF1, KARS1, KATNAL2, KLF12, LETM1, LINGO1, LIPA, LPP, LRRC49, MEGF11, MSH3, MTMR9, NALF1, NEK11, NRG3, P2RY8, PALD1, PAM, PDHA1, PDZD2, PDZK1IP1, PHF6, PIK3R6, PLAC1, PLG, PLXNA2, POMGNT2, PPEF1, PRDM16, PRIM1, PRKN, PTH2R, PTPRG, PYGL, RAD51B, RAMP1, RBFOX1, RNF150, ROBO2, SCFD2, SDC2, SERPINE3, SHISA6, SLC35D4, SLC71A2, SMARCA1, SNRNP35, SUMF1, SUPT20HL2, TBC1D14, TBK1, TMEM117, TMEM41B, TMEM87B, TNFRSF8, TRIM49, TTC24, UVSSA, VGLL4, WFDC3, WWOX, XAGE5, ZSWIM5
Column: 13059_2025_3767_MOESM2_ESM.xlsx-Table_S1-Unnamed_12; 13059_2025_3767_MOESM2_ESM.xlsx-Table_S1-Unnamed_13

Genes (114): ACKR2, ADGRG2, AFF2, AKR1B15, ANKRD36, ARHGDIG, BFSP1, BLK, CACNA2D1, CAPZB, CD99, CDHR3, CDX4, CEP192, CHD8, CHRM3, CIB4, COL24A1, COL27A1, CRB2, CSMD2, CYP8B1, DIPK2B, DLG2, DMD, DPP6, EBF3, EPHA3, FAM124B, FAM167A, FGF13, FIP1L1, FRMPD1, FSTL5, GASK1A, GIN1, GNAQ, GTF2H3, HIGD1A, IL1RAPL1, INTS6, IQCM, JAZF1, KARS1, KATNAL2, KCNAB1, KLF12, KRABD1, LCT, LETM1, LINGO1, LIPA, LNX1, LPP, LRRC49, MEGF11, MSH3, MTMR9, NACA, NALF1, NEK11, NRG3, P2RY8, PALD1, PAM, PDHA1, PDZD2, PDZK1IP1, PHF6, PIK3R6, PLAC1, PLG, PLXNA2, POLN, POMGNT2, PPEF1, PRDM16, PRIM1, PRKN, PTH2R, PTPRG, PYGL, RAD51B, RAMP1, RBFOX1, RNF150, ROBO2, SCFD2, SCN2A, SDC2, SERPINE3, SFMBT1, SHISA6, SLC35D4, SLC71A2, SMARCA1, SNRNP35, SUMF1, SUPT20HL2, TBC1D14, TBK1, TMEM117, TMEM41B, TMEM87B, TNFRSF8, TRIM49, TTC24, UVSSA, VGLL4, WFDC3, WWOX, XAGE5, ZNF662, ZSWIM5
Column: 13059_2025_3767_MOESM2_ESM.xlsx-Table_S7-Table_S7_Master_circadian_regulators_containing_Circ-SNPs; 13059_2025_3767_MOESM2_ESM.xlsx-Table_S7-Unnamed_1

Genes (18): BLK, CACNA2D1, CHRM3, EPHA3, KARS1, KCNAB1, LCT, NEK11, P2RY8, PAM, PDHA1, PLG, PTH2R, RAMP1, SCN2A, SDC2, TBK1, TNFRSF8
Column: 13059_2025_3767_MOESM2_ESM.xlsx-Table_S10-Table_S10_Drugs_targeting_genes_containing_Circ-SNPs

Paper: PMC12462297
